Paper: PMC8984295
Source: Rummagene, which extracts columns of genes from supplementary tables. Genes are given as human symbols even where the study used another organism, and not in the table's order.

Column: rsif.2021.0821.nxml-Table_1-gene
Caption: evidence in either MCF7 or MDA-MB-231 cells. There were 12 cases of major robustness (**table 5**)  The list of major robust results. In major robustness the original textual statement was about neither MCF7 nor MDA-MB-231 cells. Notes: In one case, ↑PTEN/resveratrol, we see a consistently opposite effect in both MCF7 and MDA-MB-231 cells to that observed in the paper in MCF7 cells. This observation does not invalidate the replicability of the original result, but it does raise questions about its reproducibility. PTEN (phosphatase and tensin homologue) acts as a tumour suppressor gene. Up to 70% of primary prostate tumours lose one PTEN allele and retain the other copy [36]. Resveratrol (3,5,4′-trihydroxy-trans-stilbene) is a stilbenoid, a natural plant product. Resveratrol is associated with possible life longevity. The inhibition of PTEN by resveratrol is potentially of clinical concernCASP3CTNNB1EGFRESR1HIF1AMMP-2MMP-9p21P53PDK1PGRVEGFA
Genes (31): AKT1, ATF4, BIRC5, BRCA1, BRCA2, CASP3, CCND1, CTNNB1, CXCL8, EGFR, EP300, ERBB2, ERBB3, ESR1, HDAC1, HIF1A, MAPT, MELK, MMP2, MMP9, MTOR, PDK1, PGR, PTEN, RASSF1, STAT3, STK11, TCEAL1, TNF, TXNIP, VEGFA

Column: rsif.2021.0821.nxml-Table_2-gene
Genes (23): AKT1, BIRC5, BRCA1, BRCA2, CASP3, CCND1, CTNNB1, EGFR, EP300, ERBB3, ESR1, HIF1A, MAPT, MMP2, MMP9, MTOR, PDK1, PGR, PTEN, STAT3, TCEAL1, TXNIP, VEGFA

Column: rsif.2021.0821.nxml-Table_3-gene_protein
Genes (6): AKT1, CCND1, CTNNB1, ERBB3, ESR1, MAPT

Column: rsif.2021.0821.nxml-Table_5-gene
Genes (12): CASP3, CTNNB1, EGFR, ESR1, HIF1A, MMP2, MMP9, PDK1, PGR, TCEAL1, TP53, VEGFA
